Paper: PMC9694944
Gene lists read by software from the paper's tables and supplementary files (Rummagene). Names were converted to human gene symbols, whatever the organism studied; row order is not kept.

Column: pharmaceutics-14-02388.nxml--Molecule_Family
Caption: or M0 is based on in vitro models (Figure 3) where many polarization markers (**Table 2**)  Markers of macrophage polarizationEnzymeiNOSMembrane receptorsCD14CD40CD80CD86CD163CD206F4/80CytokinesIL-2IL-6IL-10IL-12IL-23αCCL2TNF-αTGF-βVEGF
Genes (11): IL10, CD80, VEGFA, IL6, IL2, CD14, CD86, CD163, CD40, MRC1, CCL2
